Paper: PMC9509380
Gene lists read by software from the paper's tables and supplementary files (Rummagene). Names were converted to human gene symbols, whatever the organism studied; row order is not kept.

Column: 41598_2022_Article_20305.nxml--TFs
Caption: miRNAs, 353 targets were unidirectional interactions and one was bidirectional (USP15). According to TransmiR v**2**  The potentially AD-related TFs among gene targets of lead exposure associated miRNAs based on TransmiR v2 and TRRUST v2 databasesSTAT5BEP300STAT1NFICFOSCREB1NOTCH3RELTLR7MAPK14PRKCACDC5LTLR8SP2CHD4NOTCH1DEKMYBSPIBTP53
Genes (20): MYB, NOTCH1, TP53, CREB1, SP2, NOTCH3, STAT5B, DEK, PRKCA, CDC5L, EP300, MAPK14, TLR7, CHD4, SPIB, TLR8, REL, FOS, NFIC, STAT1

Column: 41598_2022_20305_MOESM1_ESM.docx-2-Target
Caption: (eight AD vs eight Controls), the detailed information is presented in Supplementary materials (Table **S1**)  Supplementary Information
Genes (353): ZBTB25, RAPGEF6, IGF2, EPHB2, ANKRD17, BTN3A2, VXN, RAB11FIP1, POLD3, GMEB1, CREB1, ZHX3, WDR12, ENTPD4, PAK4, PPP2R3A, FXYD5, ZFP14, TRIM72, LTBP2, ZNF426, SOCS5, TNS4, KCNK3, RAB3IP, MYH9, ITGBL1, DHTKD1, ZNF350, ZNF331, ACSL6, POLR3A, SETD5, MAGEL2, ZCCHC2, NPHS1, RABIF, SYNJ2BP, PEA15, LRRC4, CD96, CISH, CFAP68, GLO1, RPL14, LDHD, SENP8, ANKFY1, STARD7, BMP8B, SUGT1, SLFN13, LRATD2, SIGLEC9, COX19, MRPL37, POLQ, PLAA, DNAL1, PHIP, LYRM7, INTS7, THAP6, METTL8, TRIM35, PARD3, MASTL, UBE2V2, THAP1, RABGAP1L, MICA, NOTCH3, PIGM, KCTD20, EMP2, SEC14L4, KREMEN1, ATAD2B, FAHD1, ULK2, PPIL3, ZNF708, DNAJB4, XPR1, PNRC1, C14orf119, OCIAD1, SLC33A1, SKI, CCR6, PURB, NME6, CDIPT, ZSCAN2, GPR137B, TP53, ZNF7, DDAH1, TLR10, PSMC1, SRP9, XPNPEP3, MDC1, HIF1AN, RUNDC1, CHD4, SGTB, AGA, XPOT, RFK, GATAD2B, NOTCH1, SPRING1, CD55, CYCS, RPL24, TGOLN2, RPL7L1, CDC5L, PDIA6, CEP135, SPIB, FGD6, RSRC1, SHMT1, BCAS4, PRKAR2A, RBM3, TTC4, FANCF, PXMP4, EP300, NAV2, SAE1, CBX5, FAM89A, PARD6G, DDOST, RHOH, ZNF207, NLRP9, NOL9, ALDOA, DMXL1, CXCR4, GTF2H3, STK11, ATP2B1, TOR1AIP1, NPHP1, ZNF573, GAN, KLHL27, BBS5, RUSF1, TTYH3, GNB5, KIF3A, TM4SF5, CYFIP2, TNFSF8, RNF34, TBC1D16, SNX2, ACOX1, FKBP9, SERF2, MMUT, RBL1, ZNF616, REL, PLEKHA2, KPNA6, PPP2CB, TRIM65, WWC2, MSRB2, RTN2, NUP98, GNE, GATD3, CEP72, MMAB, PARD6B, FOXRED2, MS4A3, USP15, LBR, RAN, PCP4L1, NEK8, RAI1, COL4A4, ZBTB7A, CNNM2, SLC5A12, STAC2, MIXL1, RNF11, TEX261, CARHSP1, PKIA, MYB, ASB16, PNPLA3, SH3BP5, DCTN5, TBCA, RABAC1, UBOX5, MLN, CAST, SIGLEC11, CDC14B, PRRG4, NSUN4, TMEM127, RAB13, LRRC58, SLC6A5, STAT1, IRAK4, ZNF665, MSH3, PRIM1, ISG20L2, PTP4A1, WDR53, HS3ST1, TXK, WDR77, ETV3, SHE, ZNF185, CAMK4, CRISPLD2, YPEL1, UQCRFS1, STAT5B, C15orf40, SCO1, GTF2H5, NFYA, TMEM174, PLXDC1, TLR8, GJC1, CSNK1E, ATCAY, RABL3, LZIC, AMD1, TRAF3IP2, ARL6IP6, SMUG1, PRKCA, PIAS2, SLC6A4, ATP1B3, MCTS1, FOXK1, TRPV2, PRPF38A, ZNF264, PRKAB1, ZNF786, TMED4, CACYBP, TEAD1, MAN2B2, RAB21, TRIP11, KLHL7, REEP5, PDCD4, RCC2, ZNF200, CDKN2AIP, ZBTB10, ARRB2, ATP13A3, NFIC, MON1B, RNF157, GPRIN3, NR2F2, RNASEL, SP2, SLC2A1, STEEP1, NINJ1, PGBD4, OGFRL1, SERINC1, TLR7, MRPS10, VPS53, RACGAP1, GPBP1, RBM41, SPAG16, RBM12B, TTC31, GGA2, EZH2, EEIG2, MRPS27, ZNF347, DSN1, TRPS1, PPIE, CALCOCO2, PTPRJ, HMGB1, ZNF682, DEK, COX6A1, TMEM134, ADIPOR2, FOS, MTMR9, ZNF551, APEX2, MAPK14, DDI2, ABCB7, PGLS, TIAL1, FLT3, SLC1A5, TIMM10, LEAP2, SLC25A37, TRUB2, ZNF507, GOSR1, AMOTL2, ZNF70, ZMAT3, GK5, SLC41A1, ZNF514, LRRC27, DGCR6L, HYPK, ZNF578, PPM1A, DEGS1, TREM1, BCL11B, TPMT, MANEAL, AIFM2

Column: 41598_2022_20305_MOESM1_ESM.docx-4-TFs
Caption: (eight AD vs eight Controls), the detailed information is presented in Supplementary materials (Table **S1**)  Supplementary Information
Genes (12): NR2F2, SP2, EZH2, MYB, NFYA, STAT1, ZBTB7A, FOS, CREB1, TP53, EP300, NOTCH1

Column: 41598_2022_20305_MOESM1_ESM.docx-4-Targets
Caption: (eight AD vs eight Controls), the detailed information is presented in Supplementary materials (Table **S1**)  Supplementary Information
Genes (6): ETV3, MYB, TP53, FOS, EZH2, STAT1
